Paper: PMC12108354
Gene lists read by software from the paper's tables and supplementary files (Rummagene). Names were converted to human gene symbols, whatever the organism studied; row order is not kept.

Column: animals-15-01365.nxml-Table_1-Gene
Genes (11): ANKDD1B DTWD2 SCYL1 EIF6 HAP1 TRIM36 TRAPPC9 BNC2 NRG1 SACK1C UACA
